Gene lists read by software from the paper's tables and supplementary files (Rummagene). Names were converted to human gene symbols, whatever the organism studied; row order is not kept.

Genes (5): SNX5, SNX1, ATP8A2, SNX6, SNX2
Column: BSR-2024-0182_supp.pdf-7-Unnamed_1

Paper: PMC11196213
